Paper: PMC7934273
Gene lists read by software from the paper's tables and supplementary files (Rummagene). Names were converted to human gene symbols, whatever the organism studied; row order is not kept.

Column: 12967_2021_2770_MOESM1_ESM.xlsx-Sheet1-Table_S1_Screening_of_methylation-regulated_genes_from_the_GEO_and_TCGA_databases
Caption: We selected 2 methylation datasets (GSE**1**)  Additional file 1: Table S1. Screening of methylation-regulated genes from the GEO and TCGA databases
Genes (1007): EYA1, MAL, VTCN1, GREM2, SFRP1, SLC17A2, NRXN1, PERM1, FLNC, PLAAT2, LIN28A, CLDN8, KRT34, H2AC12, MAGEB2, AKAP19, HAGHL, SPRR2D, ACSL6, AADACL2, GNGT1, CUBN, HTR3E, CYP2A6, INS, SFRP4, MSLN, PSG1, LIFR, LHX5, CREB3L3, LRRC36, COL10A1, CRP, C6orf15, OGN, IL23A, ASCL5, CLPSL2, LHX3, TNNI3, MAB21L2, CST4, EVA1A, CLDN2, VSTM2A, HOXC12, TMEFF2, GSTA1, AFM, ADGRB3, SLC17A4, GFY, H2BC14, NOVA1, KIAA0408, SPP1, GABRP, FEZF2, ABCG2, SLC13A5, ZIC5, SLC17A8, ENPP6, FEZF1, TYR, CLVS2, MAGEE2, JCHAIN, H1-3, UNC93A, CLEC3B, MYOCD, KRT84, C11orf86, CBY2, NPFFR1, UROC1, CCDC190, CCN5, BTBD16, SCNN1G, MASP1, MYL9, FHL1, SLC22A10, GFRA2, DKK1, C8A, NPY2R, ERVV-2, TMEM100, PRSS22, CCL23, PABPC1L, MAGEB6, STPG4, LIN28B, SLC7A9, PYGM, KRT31, ACAN, HRG, ULBP2, H4C1, PRSS48, ZBTB16, CXCL5, PNLIP, AQP8, APOB, GALR1, KRT74, ZNF479, SPRR2G, NOS1, PLA2G3, SULT2B1, FOXL2, FOXD1, PKP1, PRSS2, HPX, CNTN2, CD177, SYNPO2, CYP4A11, MDFI, NEGR1, LCN15, APOA5, AKR1B10, LCE1E, PYY, KLK12, DMRTA1, SPTBN5, FGF21, TMEM151B, SPHKAP, CNGB1, SOX14, CALCA, MAGEB5, PAX7, IBSP, ANGPTL3, ABI3BP, APOF, SOX1, CACNG8, SAGE1, CPNE7, UCN2, H2BC3, BRINP3, MYADML2, NAALADL1, CA2, SLCO4A1, SERPINB5, CST6, SEMG2, DMP1, GAST, SIX1, TMIGD1, MAGEA12, LVRN, SAA2, CGB5, BPIFB2, MAS1L, DDX53, CSTL1, SPRR2A, PIWIL1, MSMB, EGFL6, MUC21, DCSTAMP, PRR7, INHBA, MMP11, FBXO40, KLK5, VEGFD, TGFBI, CHP2, IL36RN, MMP8, LONRF2, SPZ1, POU5F1B, KCNMB1, PADI2, LOC102723475, TFAP2A, SELENOP, PAEP, ERFE, SLC28A1, H3C12, METTL24, PPY, H2AC21, EVX1, NAP1L2, RNF182, APOA1, PKHD1L1, TCN1, CORIN, TKTL1, LPO, ARMC3, CFHR5, TLX1, NPSR1, PLEKHN1, OR1N2, SYT10, CYP4F8, ANK2, IRX3, ELANE, POU5F2, ONECUT3, PALM3, TMPRSS11E, CA9, ETV4, PCDH11Y, ATP6V0A4, CLDN6, CPB2, FAM135B, GPRC6A, PSG7, CPN1, LHFPL7, KRT6A, SLC26A9, MAGEA10, SLC26A2, TMEM236, SPINT4, BCHE, STRA6, PRR9, MMP13, ADH1B, IGF2BP1, FOXI3, VWA2, SMIM28, SLC38A3, TNXB, SCNN1B, CALCB, LBP, DRD2, PDZD4, LY6G6D, FGB, ZG16, CATSPERQ, GC, VTN, PRODH2, EPOP, OBP2B, S100A2, ANKS1B, WNT7B, GLYATL1, PHOX2A, HOXC13, CIMIP2C, NEXMIF, SPRR3, SERPINB7, EDN3, TNFSF9, MSX1, MGAT4C, RHBG, IRX5, ABCA8, TMEM35A, TNNT1, UGT2A3, CCDC78, CTNND2, FBXO47, DPP6, H4C13, HAND1, PRKG2, CA4, GRHL3, P2RY4, TFR2, CDKN2A, ST8SIA3, PI16, ADAMTS12, KRT75, TNFRSF17, PCSK2, POPDC2, PDK4, LY6G6F, STMN2, PRSS1, ARHGAP40, CCBE1, SP8, AFP, CDH19, RIPPLY3, FGG, DUSP9, MAB21L1, PHOX2B, TMEM74B, P2RX2, DKK4, FRMPD4, PADI3, MC3R, SYNM, TGM6, ADAMTSL3, PIRT, CADM3, KLK7, CADM2, AMH, CBX2, TNFRSF13B, PGLYRP3, F13B, SSX1, KRT32, VENTX, ADCYAP1R1, UGT2B4, LYVE1, TNS4, ADAMDEC1, FMN2, TAGLN3, PRSS41, C8orf88, ZNF556, ADAMTS20, INSL4, CTAG2, ESM1, MORN5, DAO, GPR15, CHGA, PPP1R1A, RBFOX3, DCAF4L2, STC2, TCEAL6, HTR2C, AMPD1, BAAT, POU6F2, H2BC17, ROPN1, TMPRSS11D, SERPINB2, JPH2, FGF20, GDPD2, NKX2-1, ANKUB1, GUCA2A, AICDA, CALML5, TBX20, OTOP2, SRPX2, SPRR1B, KRT80, SLC5A12, CYP1A2, MCIDAS, SLC51A, USP26, TFF2, MUC16, RGR, TMEM72, SGCG, KRT37, GJB4, KRT4, C1orf105, MMP20, CGREF1, SLCO1A2, CEACAM7, CSF2, TRPM6, SLC51B, CT45A1, A2ML1, CCN6, CA1, S100G, AMELX, DUSP4, RHPN1, KCNA1, HP, ACTG2, KRT16, UGT1A8, PSORS1C2, CHRND, SPRR2E, DAZ1, MUC15, FZD10, GJA3, KRTAP3-2, LRRN4, COL11A1, TH, TUBB4A, TCL1A, SPRR1A, SOX21, HBQ1, SCARA5, CLCA4, ZNF716, SERPINA7, CD200R1L, SLC26A3, FLG2, MAGEA11, COL7A1, ALDOB, SCN2B, GSTA2, H3C2, NOTUM, IFNE, SLC13A3, NKPD1, NRSN1, PBOV1, EPHX4, CHRDL1, SFRP5, SERPIND1, FAM9A, GFRA1, HABP2, KLK11, SRD5A2, CT45A10, DSPP, CTSG, NPW, PRSS33, CPA4, CGB3, MMP3, MAGEB17, RP1, LIPF, SMKR1, PLD5, ASCL2, CCDC198, H3C7, TACR2, CXCL3, CHAT, KRT83, IL17C, MGAM, MS4A10, CST1, IGSF11, TMEM82, PCOLCE2, HAO1, ITIH2, MYOM1, FGA, SEC14L4, CASQ2, CFHR1, TBX15, GBX2, ALDH3B2, PCP4L1, BEST3, CASR, LMO3, MYOC, GPR87, COMP, RXRG, MS4A12, TMPRSS5, NR1H4, FABP2, FGF19, ATG9B, OTX1, STK31, SH2D5, SIM2, CST2, CKMT2, ELAVL4, FAM81B, UNCX, SEMA3E, PENK, SERPINB3, CNTFR, PTF1A, TRIM29, MUCL1, H4C4, WDR72, UPK1A, CEACAM20, CMTM5, H2BC13, SLC13A1, SLC35D3, HS3ST6, MMP7, ASPA, PRB1, ABCB11, EPHA8, C5orf46, KRT78, GRK1, CFAP92, FAM180B, C8B, DLX6, CLCNKB, MMP27, PKIB, NAT16, CSAG1, VAX1, MAGEC1, CHODL, PNCK, PRSS56, TCF24, MAGEC2, MAPK4, LYPD8, SPP2, H2AC4, RPTN, ATP1A2, SERPINA4, TMEM40, MLXIPL, CAMKV, SAA2-SAA4, SERPINC1, ELF5, NMUR2, GATA4, FOXQ1, ASB5, LRRC3B, MMP1, SCN7A, SPTBN2, MAPK15, SLC4A4, TCEAL2, CEL, GPM6A, F2, H2AC14, ANGPTL5, DNASE1L3, SLITRK3, FCRL4, FGF3, CCNO, POU3F4, MT1G, TSPEAR, IGF2, DLX3, H4C2, SI, ALB, AQP5, SLC5A7, MAGEA3, HOXC11, SHISA2, HS6ST2, KRT17, HAMP, MAGEA6, OLR1, CSAG3, HSD17B2, CPO, RERGL, DHRS9, MT1M, RNF183, EN2, ANGPTL1, ALPI, OLFM3, S100A7, GOLGA6L2, ANGPTL7, SH2D7, AJUBA, NIBAN1, OTOP3, PSG6, FRRS1L, KRT7, ZNF280A, SLC30A10, KLK8, HES7, BPIFA1, IFNK, CEMIP, DSG3, RSPO2, KISS1R, XKR4, HS3ST4, KHDRBS2, CA7, LECT2, KRT38, LDB3, APLN, RIMS4, ECRG4, SH3TC2, CMA1, PGM5, DMRTA2, PAX3, PRIMA1, ANPEP, NR5A1, BMP3, CLEC2A, DSC3, ABCA12, SFTA2, CHST4, CAVIN2, FGL1, KRTAP13-2, H4C5, TAS2R13, SLCO1B3, TEX11, ANO5, REG3G, GPR52, KLK10, BHLHA9, TCP11, CACNG4, C2CD4A, APOA4, FEV, SLC25A34, KRT5, PTCHD1, WT1, NKD1, ADTRP, KRTAP3-1, HEPHL1, BEST4, PGGHG, APOA2, EREG, PLN, SHISAL1, WNT2, PPBP, NEUROG2, NKX2-8, TESC, HPGDS, SP5, NKX6-3, PAH, C8orf74, KRT35, BTNL8, ATCAY, PNPLA3, NXPH1, PDZRN4, SLC4A11, KRT23, SALL3, AGTR1, SEMG1, TBX5, PDX1, GPR119, ZNF750, KLHL35, APOH, H3C1, PRPH, TPH1, LY6D, NXPH4, NLGN1, KRTAP1-1, SALL4, SULT1A2, PLA2G2C, B3GALT1, C7, KRT6C, ITIH1, CA6, NEFM, SLC7A14, APCS, MT1H, ZDHHC22, LRP2, CDKN2B, SST, NPVF, ADAM12, DHRS2, SERPINA9, FOXL2NB, SCN11A, INSL5, SCN9A, NPC1L1, AHSG, EPHA6, PLG, VIP, STMN4, NSG2, MUC6, KRT24, LHX1, MUC5AC, SLC5A11, SIX3, GRIN2D, SLC22A7, CFHR4, LY6G6C, TBX4, PGC, ULBP1, BMP7, PMP2, PAGE2, DMRT3, SPIB, NKX2-5, CXCL17, EPYC, MAMDC2, KRTAP5-4, ADH1C, KRT85, HSPB6, CLDN14, SLC9A3, MAGEA4, AKR1C4, ISM2, SLC6A19, AFF3, KRT40, ARPP21, MYH11, SP9, SPRR2F, FGF23, CNN1, TAS2R30, SPDYC, TTC29, SLC10A2, SOHLH1, RNF225, LGI1, ZIC2, GRIN2B, HBZ, MYBPHL, TG, CLEC5A, GLP2R, IGFL2, MUSK, NPTX1, C16orf89, SLC7A5, MYEOV, ELAVL3, CSAG2, HTN1, ORM1, F7, CXCL8, KCNB1, IL11, TRIB3, MMRN1, HGFAC, IFITM5, B4GALNT2, PPP4R3C, GCNT2, REG3A, PRSS51, GSX1, MAT1A, COX7B2, TRIM72, AZGP1, CTNNA3, MROH9, SERPINB13, FAP, EPHA7, CST5, H2AC16, HCAR1, SLCO4C1, KCNJ13, H4C3, MIOX, GUCA2B, CYP2W1, GSDMC, H2BC18, BEST2, NKD2, H2AC17, IGF2BP3, DDN, MAGEA1, USP2, BPIFB1, IGFL3, SPOCK3, AVPR1B, H3C3, CLDN18, IVL, NANOS3, RNF150, ANXA10, NKX6-1, PNMA5, CYP4A22, TBR1, UPK2, WIF1, AMBP, SSTR5, DES, FAM107A, HSD3B2, PSD, FOXD3, ASTN1, MT4, XAGE2, SPATA12, SAA4, SNAP91, SORCS1, MEP1B, RBPMS2, LRRN2, ABCB5, NEBL, SMYD1, H3C11, KRT6B, ALKAL1, HSPB8, PRR36, TACSTD2, CGB8, SCGN, CLPSL1, DMBX1, KIF26B, CIMIP1, ORM2, MUCL3, H1-4, CWH43, CLDN1, SLCO1B1, SERPINB4, GAP43, CDH10, MAGEA9B, ANKRD18B, CNR1, GAD1, TLX3, CPN2, PDE6A, MSX2, GJB5, WFDC10A, C9, RAET1L, DHRS7C, LRAT, GNAO1, SLC22A11, CTHRC1, CRCT1, FXYD1, KLK6, FOXG1, DPT, GCG, CPEB1, LARGE2, CT83, HPSE2, SIX2, CYP2E1, CHRM2, F9, LEMD1, COL9A3, KCNMA1, CALB1, GRIK3, CDH3, HCRT, PAGE1, KLC3, TCEAL5, VGLL1, TMPRSS13, MYLK, GDF15, KLRG2, RNF113B, FOLR1, HAND2, STUM, AKAP4, SLAMF9, FGFBP2, B3GNT7, RALYL, LMOD1, TRIM71, PLP1, CCNP, H1-5, MYOT, NGB, DMRT1, IGFL1, IGFBP1, UGT2B17, UGT1A10, CYP3A4, HBE1, CRIPTO, PRKCG, IGFL4, GABRG2, PRDM13

Column: 12967_2021_2770_MOESM1_ESM.xlsx-Sheet1-Unnamed_4
Caption: We selected 2 methylation datasets (GSE**1**)  Additional file 1: Table S1. Screening of methylation-regulated genes from the GEO and TCGA databases
Genes (483): VCAN, RAD50, TSC22D3, MATN3, ATP8B2, KHDRBS2, DRD4, ADAM19, CDH1, RXRG, H4C11, RAB3C, SLC6A15, ADCYAP1R1, ZNF264, CACNB2, LDLRAD4, CUX2, CST3, SLC35H1, TMEM52, RYR1, CLDN3, PTPN14, H3C7, SLITRK1, PREX2, GUCY2D, PPP1R3C, INA, KCNC4, GNAI1, ICAM4, H3C4, WDFY3, WDR64, LAMA2, WDR17, ADAMTSL1, DACH1, CUL1, MAGED4, FCRL1, NPBWR1, FGF14, LGI2, PDPN, TRIM48, VIPR2, GALNT14, UACA, DZIP1L, TNFSF4, CDX2, NDRG4, KCNK5, NSG1, MDFI, ZNF671, CD8A, PPFIA2, RNF152, FBXL16, ZNF655, RSPO3, PDE4B, VIM, CNTN1, PHOX2A, DGKZ, HTR4, ITGA4, TFEC, COL4A1, PPP1R1A, NELL1, ZNF570, DHX15, BTBD3, JAKMIP1, CYP1B1, MMP7, ITGA8, SEMA5A, SIPA1, H3C11, IFNA16, TMEM130, PKIA, ABTB2, ADD2, ITPKB, MME, SPRY2, SOCS3, LGALSL, CXCL8, HS3ST1, TRERF1, BHLHE22, TBX21, UGGT2, KRTAP26-1, GLRX, TRMU, DNAJB6, ADAMTS2, PCDHGC3, NKX3-2, DKK2, HLA-DPB1, RXFP3, PSTPIP2, PALM2AKAP2, CARD6, MYCT1, KCNC2, TMEFF1, ROR1, KITLG, ZNF625, VSX1, UCHL1, SEMA3C, RFTN1, NKX2-5, PRIMA1, IRX3, GPRC5C, FGF13, VAV3, CMTM3, SLCO2A1, ZDHHC15, GPM6A, MICU3, BCL11B, TNFSF12, CCDC3, EBF1, ALKBH3, SERPINB10, TMEM25, PGAP4, RAET1L, ADRA2A, TRIP4, COL19A1, FOXE1, NPR3, GAD2, PRTFDC1, SNAP25, PRDM12, CTDSPL, TFPI2, HDAC3, SFRP2, ABCC3, KLHDC8B, ZNF345, GPER1, ARL10, QKI, ASTN1, CXCL1, C3orf62, PSMB1, PRKAR1B, PTGDR, WNT5A, IL18RAP, FADS1, GALM, TMBIM1, NRP1, GYG2, FGFR2, FOXA1, BCAT1, PHF21B, PLEKHH3, ZNF549, SV2A, NR2F1, APOBEC3B, COL9A2, ETFB, GPX7, MACROD2, NTRK3, DSC2, ZFP2, PRDM14, ST8SIA4, EVC, LATS2, COL23A1, GRIN2A, MYO10, USP26, BEND5, FBLIM1, SH3BP4, TTC23, LGR5, CACNA1D, ANKRD45, FBN1, ZSCAN18, RASGRF2, MAGEH1, FZD2, TMEM59L, HSPA1A, KLF4, BRINP2, PLA2G7, PKP2, C3AR1, TUBB6, SSTR2, SMCR8, GRB10, IRS2, GNAZ, H2BC9, PCDHGC4, DAB2IP, DLC1, HLA-G, MMP25, BDNF, NAALAD2, ACOT8, ST6GALNAC5, RAB31, RASSF2, TNFRSF8, SSTR1, MICAL2, AADAT, SPOCK1, NEUROG3, ST3GAL6, DEFB119, TCERG1L, GLI2, KCNT2, SIX2, NCKAP1, CDC14B, GLDC, PCDH17, CFAP52, CDH2, ZNF660, FILIP1, NT5DC3, CNRIP1, ADAM8, MCC, OAF, JAM3, LRRC3B, HOXD1, GPX5, CHD8, TUBB2A, TEF, NR0B1, SNCA, GFRAL, DMRT1, SLC26A4, EPHA7, RSPO2, GSTM2, PARVA, DLEC1, SNCB, ZNF85, CNKSR2, SULT1A3, AJAP1, PDGFD, TGFB2, STAC2, IGFBP5, BMPR1B, MYO5A, TMEFF2, IL7R, AOX1, H3C8, CORO1A, NPY2R, PCNT, SDC2, AK5, RPL4, CEBPA, IFNA2, WEE1, ESR1, SHH, SORCS3, VRK3, CBLN2, EYA4, TWIST1, SPTA1, PDX1, FZD10, GRIK1, TEAD4, RND2, SPAG16, TMEM44, JPH1, TIAM1, DSE, ITGB5, ZNF331, GPR82, IRF4, SOX8, GNMT, CHST2, BACE1, EIF4EBP3, SOX5, MTARC2, MASTL, KCNQ5, INPP5B, KCNA1, PHACTR4, ONECUT1, LRIG3, CALB1, OR51B4, KIRREL2, ZNF804A, TCF4, LINGO2, DOCK3, CCDC106, FGF5, GOLGA5, ZNF569, HCK, FEZF2, THAP10, FERD3L, TENM1, ST8SIA1, SLC6A1, TRPC6, RASEF, ZNF460, SLAMF6, CHST10, SLC8A3, SYT6, EGR2, FRZB, CPXM1, NPAS2, PTX3, SIX6, GJC1, UNC5C, WFDC11, PROK2, LCA5, MGAT3, ADARB2, IHH, CLIP4, TMEM98, APOBEC3C, ZAR1, ALPL, SYT12, SARM1, H3C3, ELMO1, PDGFC, AKR1B1, CGAS, CCNA1, CACNA1A, GRM3, NPAS1, RORA, CERS6, ZNF480, ASTN2, HS3ST3A1, SYNGR3, HS3ST2, STBD1, MCF2L, TPRKB, COL6A1, ADAMTS5, ARRDC4, RNLS, SLIT1, HPS3, CSMD3, SERPINE1, CCN1, TRIM9, REM1, ZNF132, PRDM15, EOMES, CR1, BASP1, KRTAP13-2, LMX1A, DTX1, HOXB9, DGKG, CD70, ELF1, ZNF550, DYRK1B, CHST1, CCDC181, LRFN5, ZNF250, HOXC6, NR2F2, CHL1, ANKLE1, H2BC3, PEX5L, AACS, ADCYAP1, CLIC2, HEBP1, ST8SIA5, CRHR2, ALK, MYH11, EVI2B, RBP4, ADAMTS19, WNK4, IGFBP4, PCSK9, MMP16, THBD, TSR1, LYPLAL1, CDKN2A, CRISPLD1, PLCB1, NOVA1, PARD3, GFRA1, ADCY4, CHRM2, IL21, EMX1, SPART, SCRT2, LILRA2, GPR101, ZNF304, CPSF6, GAS7, GDF7, GSDME, FLI1, FXYD7, PRSS23, HPSE2, MEGF11, TGFBI

Column: 12967_2021_2770_MOESM1_ESM.xlsx-Sheet1-Unnamed_8
Caption: We selected 2 methylation datasets (GSE**1**)  Additional file 1: Table S1. Screening of methylation-regulated genes from the GEO and TCGA databases
Genes (655): HOXA6, SLC32A1, CCKBR, ADCY1, ADAM12, NCAM2, CLIP4, SSTR2, DOK5, GNS, SLC6A2, SYT4, OAS2, BRS3, WRAP73, COL4A1, ZEB2, GPX5, TIAM1, CNTN1, PRICKLE1, TCERG1L, KCNA4, AOX1, FZD10, SLC18A2, ITGA8, SCNN1B, DCC, PPP1R3C, MDFI, RSPO1, MYO3A, ALPL, DUSP26, PTPRR, CNGA2, CNTNAP2, SPTA1, GABBR2, OTP, TFPI2, FIGN, PI3, TMEM106A, DGKI, FCRL3, LAMA1, FOXG1, SOX17, EDIL3, HNF4A, TRPC4, GLDC, VSX1, HPCAL1, OLIG2, CCDC106, CH25H, FGF5, PRDM12, TAFA2, GPR101, GRIA4, UCHL1, AK5, PLPPR4, VEGFC, FCGR3A, MEGF11, BPIFA3, EPO, SLC6A3, INA, PTPRO, DOCK3, EVC, SYT6, GRM3, RPRM, KCNQ5, GDNF, CFAP100, ADAMTS2, SH2D2A, GSX1, PAPPA2, PDX1, LAD1, FOXL1, BPIFB3, MYOD1, MAGED4, KCTD8, MGAT3, PXDN, SMCR8, TLL1, IL6, TMEFF2, DTX1, KCND2, SNCB, RAB3C, MMP25, RAB33A, TENM1, SLITRK5, ADAMTS3, CDH2, CFHR2, SYNGR1, SLC26A5, PRRX2, PRKCB, ENTPD1, SIRAL2, GSDME, PLD5, RD3, ASTN1, WT1, SULF1, POU4F2, ESR1, NAP1L3, LILRB1, SORCS1, ZNF667, LCE2D, DKK2, IFNA8, CALCR, SLIT1, SNAP25, ZNF625, EYA4, KCNC2, LIF, SLITRK2, FERD3L, ABCB1, CTNND2, GRIA1, B3GAT1, VIPR2, SOX7, SLC6A6, NPR3, GFPT2, HCK, MSRB3, LY75, RSPO3, WHRN, CPT1A, LMX1A, CBLN4, SH3GL3, B3GALNT1, EFNB3, CRHR2, SYNGR3, SPAG16, LRAT, SFRP1, GPR83, TWIST1, GALR1, CDH8, RAB31, SLIT2, GJD2, CNIH3, TBX5, ZNF671, LINGO2, ITGAX, MAFB, PDE8B, PLAAT1, ZNF354C, GRIA3, TRIM9, KCNE3, FNDC11, SOX5, FTHL17, ADAM23, JAKMIP1, WDR17, GPM6A, SPRR1A, PDGFD, RYR2, ZNF660, LIME1, IL7R, PRDM14, SLC16A12, GDF7, EGFL6, NKX2-2, GCM2, SLC16A7, IGSF21, TAFA4, PTPRN, GRAP, TNFRSF8, DEFB118, CCNA1, CHST10, TMEM121, NAP1L2, PCDH11Y, HSD17B6, FBN1, GATA4, HTR2C, PEX5L, AKR1B1, FLI1, GSC, SLC6A15, PREX2, COL1A2, ZSCAN18, TCF7L1, GPR88, AFF2, GNAO1, FZD2, MMP16, CFHR1, IGFBP2, RSPO2, KIRREL2, BHLHE22, LCE3D, BEND5, ANKRD45, SLITRK1, GAL3ST3, SPART, FSTL5, NELL1, AKAP12, TRIM48, SNAP91, CR1, ESX1, DLX5, DPYSL4, PAK5, LRP2, SARM1, WFDC11, SULT1A3, KCNA1, ADCY8, UNC5CL, EPHA7, GNAZ, MMP26, SPAG6, POU4F3, ATP6V1G3, FSHB, ZNF606, CD70, ZNF154, TMEM25, ARL10, SLC6A1, TM4SF19, MOXD1, NALCN, OR51B4, GALNT14, ST8SIA1, PTPRZ1, SCEL, CUX2, ZNF454, ADHFE1, HS3ST2, SYT9, HSD17B14, ADAMTS5, POU3F4, CAMK2B, JAM3, B3GAT2, SNCA, REM1, STK33, NEFL, CDKN2A, CHST2, APOBEC3B, RASSF2, BTG4, HKDC1, ZNF677, ST8SIA4, HBE1, IGFBP3, PDE4B, COL12A1, ST3GAL6, USH2A, CRISPLD1, ZNF14, KCNK12, SMAD2, GRIK1, PRIMA1, NOVA1, HS3ST3A1, COLEC12, ST6GALNAC5, SLPI, LILRA2, TBX21, GIPC2, GJB6, SORCS3, NR0B1, NIBAN1, CHODL, NT5DC3, IRF4, LRFN5, FBLIM1, NRG1, NETO1, PTPRT, KDR, RASGRF1, H2BC17, ELOVL4, EPHA5, ZNF480, VSX2, HOXC9, ANTXR1, HSPA1A, MAMDC2, UTF1, OR10H3, PROK2, CD300E, VAV3, OLIG3, NELL2, NRCAM, NR1I3, AJAP1, ZNF345, CHL1, UGT3A2, SDC2, PTX3, CYP1B1, CDO1, ZNF804A, NPBWR1, MME, CALB1, ALKAL1, CEACAM6, SFRP5, ADCYAP1, RPRML, QKI, NPY2R, SLC35H1, GPR132, GAD2, MAL, EDNRB, LRRC3B, F2R, FOXB1, SPSB4, JPH3, CDH13, TRHDE, SST, ST8SIA2, PAX7, RGS18, APOBEC3C, GNPDA1, RXRG, GNB4, KCNH7, OTOP3, NID2, PRSS1, BPI, LMX1B, LYPD5, NBPF3, ZNF132, SIRPB1, CPXM1, BCAT1, VCAN, CPXCR1, RXFP3, SMOC1, HTR1E, ZNF460, NPTX1, SLC26A4, POU3F1, DRD4, TNFRSF1B, GLRX, PRKAR1B, ZNF264, SSBP3, GALNT17, PCDH9, MCC, SIX6, GUCY1A2, LCE1F, CFHR4, ITGA4, NSG1, RORA, ZNF569, CBS, CNKSR2, COL8A1, ATP8B2, ITIH6, GRID2, GPER1, NCAM1, FAM20A, NTRK3, LAMA2, KCNK9, VIM, GPC6, ITPKB, ONECUT1, CACNA1A, GPSM1, GAS7, DEFB119, TM6SF1, CSMD3, BCL11B, ZFP82, GFRA1, ZNF134, CHRM2, ALX4, FOXE1, SPINT2, KRTAP11-1, PCDHGC4, LBX1, PPFIA2, GPX7, FGF3, OR10J1, KHDRBS2, SLC35F3, BRINP2, ACTA1, BDNF, AUTS2, MEST, DMRT1, TRIM31, CCDC88A, GSTM2, SLIT3, ZNF365, SH2D1A, LAMC2, ZNF256, GNA15, FUT3, CHRDL1, CHAT, CD109, MSC, TREM1, ZDHHC15, ANKLE1, PIPOX, COL5A1, ZNF570, BASP1, SLC18A3, CD8A, TRHR, GLI3, TRPA1, CMTM3, CIDEA, IRX4, ZNF655, BNC1, NPAS1, C14orf39, COL23A1, TRPC4AP, EBPL, SLC8A3, NEUROG3, FEZF2, PKIA, ELMO1, ZNF85, SCARF2, PTF1A, ST8SIA5, TRPM8, DAB2IP, GRIK3, ZNF560, KRTAP13-3, FLT3, TCF4, RFTN1, HLA-G, LAMB1, HCN1, NKX2-5, SOCS3, STK32B, CSMD2, CCL3L3, KCNT2, GLP1R, PTN, GPR87, PCDH11X, ARHGEF7, PTPRM, WNT2, ETV7, SLC13A5, ALK, KCNA3, TLX3, ADARB2, KRTAP13-2, IL25, ADAMTSL1, EREG, GPALPP1, PCDH17, CCDC181, UNC5C, KLHDC8B, RPS6KA6, NKX3-2, SYN2, SLITRK4, KCNG1, ZNF549, TBXT, TNFRSF19, RIMS4, RASGRF2, OPRK1, SFRP2, MNDA, PHOX2A, FUT9, SCRT2, RECK, POSTN, ADAMTSL3, ZNF304, SFTPD, SYTL1, BOC, MCAM, MTERF1, SEMA6B, ADCYAP1R1, LHX5, ADAMTS1, ZNF415, MYEOV, AGTR1, TRPC6, BARHL2, ZSCAN12, TCP10L, HAND2, FOXF1, PDPN, GRIN2A, PHF21B, BRSK2, THBD, SOX3, VWC2, DMRTA1, ZNF331, DZIP1, SPOCK1, PNCK, CNRIP1, CBLN2, RALGDS, NEGR1, GLRA3, FRMPD4, ZNF550, DGKG, PLCB1, CBY2, PDE1B, HPSE2, STAC2, MAGI2, CLXN, NAALAD2, NDRG4, FCRL1, ZNF285, MMP2, EMILIN3, TAMALIN, PTGFR, COL6A2, RTKN, ASTN2, FBN2, ADD2, EPHA10, MICU3, NPY, FLRT2, ERBB4, FAM43B, CHST1, MARK2, SALL1, CHRNA6, FOXF2, RELN, MAGEH1

Column: 12967_2021_Article_2770.nxml--Gene
Caption: The Pearson correlation between expression and methylation was further evaluated, and **1**  Correlation between gene expression and methylation of CRC in TCGA databaseNormalKHDRBS2GPM6AHPSE2KCNA1PHOX2ARSPO2RXRGGFRA1TMEFF2LRRC3BNOVA1ADCYAP1R1PRIMA1EPHA7
Genes (14): PRIMA1, GPM6A, LRRC3B, KHDRBS2, RSPO2, NOVA1, PHOX2A, HPSE2, ADCYAP1R1, RXRG, TMEFF2, EPHA7, KCNA1, GFRA1
